Source: Rummagene, which extracts columns of genes from supplementary tables. Genes are given as human symbols even where the study used another organism, and not in the table's order.

Genes (84): ABL1 APEX1 ATM ATR ATRIP ATRX BARD1 BAX BBC3 BLM BRCA1 BRIP1 CDC25A CDC25C CDK7 CDKN1A CHEK1 CHEK2 CIB1 CRY1 CSNK2A2 DDB1 DDB2 DDIT3 ERCC1 ERCC2 EXO1 FANCA FANCD2 FANCG FEN1 GADD45A GADD45G H2AX HUS1 LIG1 MAPK12 MBD4 MCPH1 MDC1 MLH1 MLH3 MPG MRE11 MSH2 MSH3 NBN NTHL1 OGG1 PARP1 PCNA PMS1 PMS2 PNKP PPM1D PPP1R15A PRKDC RAD1 RAD17 RAD18 RAD21 RAD50 RAD51 RAD51B RAD9A RBBP8 REV1 RNF168 RNF8 RPA1 SIRT1 SMC1A SUMO1 TOPBP1 TP53 TP53BP1 TP73 UNG XPA XPC XRCC1 XRCC2 XRCC3 XRCC6
Column: mmc1.doc-1-Supplementary_Table_S2_RT²_Profiler_PCR_Array_Human_DNA_Damage_Signaling_Pathway_Gene_list_1
Caption: Supplementary Material

Paper: PMC7957155
